Gene lists read by software from the paper's tables and supplementary files (Rummagene). Names were converted to human gene symbols, whatever the organism studied; row order is not kept.

Genes (5): MET, NFE2L2, NOTCH1, PIK3CA, PPP2R1A
Column: MCS005785Rot.nxml--Gene

Paper: PMC7784494
